Gene lists read by software from the paper's tables and supplementary files (Rummagene). Names were converted to human gene symbols, whatever the organism studied; row order is not kept.

Genes (59): DSC2, MYBPC3, SDHB, SCN5A, RET, BMPR1A, MUTYH, SDHD, ACTA2, SMAD4, OTC, PMS2, WT1, PCSK9, FBN1, BRCA1, PTEN, SDHC, TNNI3, STK11, KCNH2, MYL3, SMAD3, GLA, TP53, TGFBR1, RB1, RYR2, TMEM43, NF2, MYH11, MSH2, PRKAG2, COL3A1, TSC2, MEN1, DSG2, TPM1, VHL, ATP7B, DSP, KCNQ1, TGFBR2, TSC1, APC, TNNT2, MYH7, MLH1, MSH6, RYR1, APOB, LDLR, CACNA1S, PKP2, LMNA, BRCA2, MYL2, ACTC1, SDHAF2
Column: 13073_2022_1031_MOESM2_ESM.xlsx-ACMG59_PGx_combined_hg19_annota-Unnamed_3
Caption: of the whole genome that was proposed for the return of genomic results encompassed **2**  Additional file 2. Reportable region in bed format

Genes (66): BRCA2, TNNT2, DSG2, SDHB, FBN1, MYH11, RYR2, NUDT15, MLH1, PKP2, RB1, BMPR1A, SCN5A, APOB, TPM1, DPYD, SDHAF2, BRCA1, WT1, PTEN, MEN1, NF2, UGT1A1, TSC2, KCNQ1, RET, ACTA2, SMAD4, STK11, KCNH2, SDHC, TGFBR2, DSP, OTC, PMS2, TP53, ACTC1, RYR1, G6PD, MSH6, TMEM43, MSH2, TSC1, VHL, SMAD3, ATP7B, SDHD, MYL3, LMNA, MYH7, APC, PCSK9, DSC2, LDLR, TNNI3, TPMT, SLCO1B1, MYL2, GLA, MYBPC3, COL3A1, CYP2C19, TGFBR1, MUTYH, CACNA1S, PRKAG2
Column: 13073_2022_1031_MOESM1_ESM.docx-0-Gene
Caption: of the whole genome that was proposed for the return of genomic results encompassed 223,9**1**  Additional file 1. Supplementary Tables S1-S25 and Supplementary Figures S1-S8

Genes (5): PMS2, APOB, PCSK9, MSH2, TSC1
Column: 13073_2022_1031_MOESM1_ESM.docx-15-Gene
Caption: of the whole genome that was proposed for the return of genomic results encompassed 223,9**1**  Additional file 1. Supplementary Tables S1-S25 and Supplementary Figures S1-S8

Paper: PMC8962531
